Paper: PMC5449269
Gene lists read by software from the paper's tables and supplementary files (Rummagene). Names were converted to human gene symbols, whatever the organism studied; row order is not kept.

Column: v1.xml-Table_1-Pathway
Genes (22): APEX1 APTX BRCA1 EXOG FEN1 FUS MLH1 MPG MRC1 MRE11 MUTYH NEIL2 NR1H2 NTHL1 OGG1 PARP1 PNKP POLG TDP1 TFAM UNG XRCC3
